Paper: PMC4192274
Source: Rummagene, which extracts columns of genes from supplementary tables. Genes are given as human symbols even where the study used another organism, and not in the table's order.

Column: 12864_2013_6513_MOESM6_ESM.csv--Human_ortholog_s
Caption: kb of a QTL associated with a trait using the Bayesian approach (Additional file **6**)  Additional file 6: Ensembl gene IDs for all Bovine genes within 500 kbs of a QTL associated with a trait using the Bayesian approach. This file also contains the human ortholog(s) for each bovine gene and which of the trait datasets it was assigned to. (CSV 21 KB)
Genes (387): ABHD13, ABITRAM, ACTL7A, ADAMTS13, ADAMTSL4, ADI1, AGPAT4, AIRIM, AK6, AKAP3, ALDH1A3, ALLC, AMMECR1L, ANAPC1, ANP32E, ANXA9, APH1A, ARHGAP27, ARNT, ASCL2, ATG16L1, ATP11B, ATP6V1C2, ATXN10, AZI2, B3GNT5, BAMBI, BDP1, BEST1, BIN1, BMS1, BNIPL, BRD3, C1orf141, C1orf54, C1orf56, C5, C8G, CA14, CACFD1, CALM1, CBR3, CCDC125, CCDC171, CCNB1, CCND2, CDC42EP3, CDC42SE1, CDCA8, CDH26, CDK18, CDKN1C, CDPF1, CELSR1, CENPC, CENPH, CEP44, CERS2, CGN, CHAF1B, CIART, CIMIP5, CLDN14, CLIC3, CMPK1, CNTN2, CNTRL, COLEC11, CPSF7, CRHR1, CSGALNACT2, CTNNAL1, CTSK, CTSS, CTSZ, CYB561A3, CYP1B1, CYP27C1, CYP4B1, CYP4X1, DAGLA, DAZL, DBH, DCDC2C, DCUN1D1, DDB1, DGKD, DHPS, DNAI4, DNAJC6, DOP1B, DPH3, DSTYK, DYRK4, ECM1, EDN3, EFCAB14, EFHD1, EIPR1, ELK4, ELP1, ENSA, EPHA10, ERCC3, FADS1, FADS2, FADS3, FAM162B, FBLN1, FBLN7, FBN2, FBXO8, FBXW5, FBXW9, FEN1, FERRY3, FGF18, FGF23, FGF6, FHL3, GABPB2, GADD45A, GALNT15, GALNT8, GALNTL6, GCSH, GET3, GIGYF2, GJA9, GLRA3, GLT1D1, GNAS, GNG12, GNRHR, GOLPH3L, GOPC, GOSR2, GPR17, GPRC6A, GRAMD4, GRM8, GSN, GTSE1, HDGFL1, HLCS, HMGB4, HNRNPF, HORMAD1, HPCAL1, HPGD, IGF2, IL12RB2, IL23R, INPP5B, INPP5D, INS, ISOC1, IWS1, JAK1, KANSL1, KCNA1, KCNA5, KCNF1, KCNJ13, KCNQ1, KGD4, KLHDC8A, KLHL6, KPNA5, LAMP3, LCN12, LCNL1, LEMD1, LEPR, LEPROT, LIG4, LIMS2, LSP1, LYSMD1, MAN2B1, MANEAL, MAP1B, MAP3K14, MAP3K2, MAP3K8, MAPT, MARVELD2, MCCC1, MCCC2, MCF2L2, MCL1, MERTK, MIER1, MINDY1, MLLT11, MORC3, MRPL23, MRPS28, MTCL1, MTF1, MTPAP, MUC16, MYCBP, MYMK, MYO16, MYO7B, MYRF, NAIP, NAP1L4, NDUFV2, NELFCD, NGEF, NOL10, NSD1, NSF, NUAK2, NUCKS1, NUS1, OCLN, ODC1, OR1M1, OR5I1, OR7D2, OR7E24, OR7G1, OXNAD1, PAG1, PANK3, PAXX, PDIA6, PDZK1IP1, PHACTR3, PHLDA2, PI4KB, PIP5K1A, PKDREJ, PLCL2, PLEKHO1, PM20D1, POGZ, POLR2D, PPARA, PPP1R3D, PRELID3B, PRKD3, PRKN, PRL, PROC, PRPF3, PRUNE1, PSIP1, PSMB4, PSMD4, PTGDS, PTPRM, QPCT, RAB12, RAB14, RAB29, RAB3IL1, RAD17, RAD51AP1, RANBP17, RASGEF1A, RAVER2, RBBP5, RET, REXO4, RFTN1, RFX5, RFX6, RIBC2, RMDN2, RPRD2, RPRML, RPS15A, RPS7, RRAGC, RRM2, RSPH4A, RXRA, SAG, SARDH, SAXO4, SELENBP1, SEMA6C, SERBP1, SERINC1, SETD4, SETDB1, SF3A3, SFT2D3, SIM2, SLC12A2, SLC15A4, SLC26A9, SLC27A6, SLC2A6, SLC30A5, SLC35D1, SLC35F1, SLC41A1, SLC45A3, SLC60A1, SLC66A3, SLC67A1, SLIT3, SMC1B, SNAPC3, SNORC, SNX27, SPATA32, SPPL2C, SPZ1, STAP1, STIL, STKLD1, STOM, STRN, SURF1, SURF2, SURF4, SYCP2, SYT7, SYT8, TAL1, TARS2, TBC1D22A, TH, TIGAR, TIPE2, TKFC, TMCC2, TMEM132D, TMEM138, TMEM216, TMEM245, TMEM258, TMEM81, TMEM87B, TMOD4, TNFSF13B, TNNI2, TNNT3, TPD52, TRABD2A, TRAF2, TRAPPC12, TRMU, TSPAN32, TTC38, TTC39B, TUBB1, TUFT1, UBA6, USP40, UTP11, VAV2, VIT, VPS72, VWCE, WAC, WDR33, WDR83, WDR83OS, WNT3, WNT7B, WNT9B, WTAP, YRDC, ZBTB10, ZC3H6, ZC3H8, ZCWPW2, ZNF177, ZNF25, ZNF317, ZNF487, ZNF687, ZNF699, ZNF704, ZNF717, ZNF791, ZNF831, ZP4, ZSCAN20, ZUP1
